Paper: PMC12861585
Gene lists read by software from the paper's tables and supplementary files (Rummagene). Names were converted to human gene symbols, whatever the organism studied; row order is not kept.

Column: v1.xml-Table_3-Gene
Genes (16): NME1-NME2, S1PR1, CCDC85A, ISYNA1, AMDHD2, TNFRSF10C, DHCR7, SCD, ACAT2, DRAM1, PCSK9, FAM47E-STBD1, OPRL1, FAM167B, HSD17B14, SLC5A3

Column: v1.xml-Table_4-Gene
Genes (13): KRT15, IGFN1, RASD2, EREG, SHCBP1, CDCP1, IFI6, ESM1, CCL5, ASIC4, GRM4, KLHDC7A, IFI27

Column: v1.xml-Table_6-ID_GO_0045540_Name_regulation_of_cholesterol_biosynthetic_process
Genes (8): SREBF2, LSS, SCD, FASN, DHCR7, ACACA, MBTPS1, FDPS

Column: v1.xml-Table_7-Gene
Genes (13): ACACA, RDH10, BIRC5, FDPS, LSS, SREBF2, SCD, MFSD2A, CXCL8, DHCR7, PCSK9, FADS2, FASN
